Paper: PMC4600494
Gene lists read by software from the paper's tables and supplementary files (Rummagene). Names were converted to human gene symbols, whatever the organism studied; row order is not kept.

Column: JOPH2015-424783.nxml--Unnamed_0
Caption: IL-6, TGFβ-1, and VEGF compared with patients in PDR group 1 and PDR group **2**  Comparison of biomarker levels between groups. P values are listedBDNFCNTFEGFIL-6IL-8IP-10MCP-1PDGFAATGFβ-1VEGF
Genes (7): BDNF, CCL2, CNTF, CXCL10, EGF, IL6, VEGFA
